Paper: PMC6853949
Gene lists read by software from the paper's tables and supplementary files (Rummagene). Names were converted to human gene symbols, whatever the organism studied; row order is not kept.

Column: 41598_2019_Article_53026.nxml--State_Country; 41598_2019_53026_MOESM1_ESM.doc-0-State_Country_1; 41598_2019_53026_MOESM1_ESM.doc-0-Sampling_Coordinates
Caption: Structure analysis of populations (the inferred clusters, k = **4**)  The information of populations, state/country and population’s abbreviation for samples collectedOHWIMNTXMSSCFLCHINA
Genes (5): WHRN, MTR, CASP4, ERMAP, FLT3LG
